Paper: PMC9765097
Gene lists read by software from the paper's tables and supplementary files (Rummagene). Names were converted to human gene symbols, whatever the organism studied; row order is not kept.

Column: fnins-16-908632.nxml--2210010C04Rik
Caption: Huntington disease and early set Alzheimer’s disease (Figure 9). Tandem mass tag proteomics identified **3**  List of proteins from Tables 1–5 with their symbol and gene name60S ribosomal subunit*ACOT13Actin*ADCY*Akt*ALS2ANKFY1ARL15Arxes1/Arxes2ASNSATP5MDATP5MFATP5MGATP6V1G1BLVRAC12orf57C6orf136Calcineurin protein(s)*Calmodulin*CAMK1Caspase*CCDC58CD3*CDH1CDH17CIAPIN1CIRBPCk2*CNIH2COTL1COX4I1Cox5bCreb*CRIM1CROTCSNK2BCST3CSTF2CTSVCYC1*CYCSDGAT1DYNLL1DYNLT3ERBB4ERK1/2*ESR2estrogen receptor*F Actin*FABPFABP5FABP7FAM162AFANCD2FKBP1AFKBP2FUNDC2G3BP1GABARAPL2GLIPR2GLP1RGOLGA7H1-0H2AZ2HBA1/HBA2Hbb-b1Hbb-b2Hemoglobin*HINT1Histone h4*Hsp70*HTTIge*Ikb*Insulin*ISCA1ITGB1LARP1Lh*LMTK2LYPLAL1MAN1A1MBOAT7Mitochondrial complex 1*MLST8MRPS10MRTFBMup1 (includes others)MYDGFMYO1DN6AMT1NADH dehydrogenase*NDUFA6NDUFAF4NDUFB3NDUFB4NDUFB6Ndufs5NeblNFkB (complex)*NUDT16L1p70 S6k*PCNAPCP4PCTPPDCD5PDGF BB*PEAK1PFN1PFN2PGS1PI3K (complex)*PIGKPka*Pkc(s)*PLC*PLXNB3PPARAPPP1CCPPP3R1PRDX5PRKAR1BPRPF19PVALBPXNPYM1RALBRAPH1RAS*RBBP9RFX4RNA polymerase II*Rnr*RPL23RPL30RPL35ARPS12RPS15ASCYL3SEC11ASEC11C*Secretase gamma*SEMA3BSH3BGRLSlc27aSLC27A4SNCASNU13Sos*SPCS3SPOCK2SSBP1STMN3STX4SUB1SymbolTgf betaTGM2TMBIM4TMEFF1TMEM120ATMEM87ATRAPPC6BTUBAL3TWF2TXNU2af1UBE2D3Ubiquitin*UQCC2UQCRBVAMP7VDAC3WDR45*ZDHHC5
Genes (128): CAMK1 MYDGF C6orf136 CROT CDH17 VDAC3 NDUFB3 SNCA RPS12 FANCD2 MRPS10 CSNK2B ESR2 PCNA CIRBP PPP1CC SNU13 CRIM1 CYC1 UQCRB WDR45 ACOT13 ATP5MK ATP5MG PPP3R1 FKBP2 VAMP7 PXN PFN2 RPS15A NDUFAF4 NDUFB4 DGAT1 SCYL3 GLIPR2 TGM2 CIAPIN1 STMN3 CYCS SEC11A MYO1D TMBIM4 SEC11C UQCC2 PYM1 MLST8 TUBAL3 RPL30 C12orf57 LARP1 ATP6V1G1 HSPG2 FABP7 PCTP UBE2D3 RAPH1 ANKFY1 ATP5MF H1-0 PCP4 SPCS3 TMEM87A PRDX5 PRPF19 GLP1R COTL1 PPARA MBOAT7 NDUFB6 NUDT16L1 STX4 RPL23 NDUFA6 ARL15 PGS1 PRKAR1B SEMA3B H2AZ2 BLVRA HINT1 ERBB4 FUNDC2 CDH1 DYNLL1 TWF2 PFN1 PDCD5 TMEM120A SLC27A4 ZDHHC5 SPOCK2 RALB RBBP9 DYNLT3 PEAK1 HTT SUB1 SSBP1 TRAPPC6B ALS2 ITGB1 RPL35A PVALB CTSV TMEFF1 GOLGA7 MIX23 FABP5 CSTF2 COX4I1 MRTFB FKBP1A CST3 HEMK2 PIGK FAM162A PLXNB3 CNIH2 SH3BGRL RFX4 TXN G3BP1 MAN1A1 GABARAPL2 ASNS ISCA1 LYPLAL1 LMTK2
